Paper: PMC8563674
Gene lists read by software from the paper's tables and supplementary files (Rummagene). Names were converted to human gene symbols, whatever the organism studied; row order is not kept.

Column: 125_2021_5570_MOESM2_ESM.xlsx-ESM_Table_2-Unnamed_2; 125_2021_5570_MOESM2_ESM.xlsx-ESM_Table_4-Unnamed_2; 125_2021_5570_MOESM2_ESM.xlsx-ESM_Table_5-Unnamed_2; 125_2021_5570_MOESM2_ESM.xlsx-ESM_Table_6-Unnamed_2; 125_2021_5570_MOESM2_ESM.xlsx-ESM_Table_7-Unnamed_2
Caption: GWAS of BMI that did not include the UK Biobank (UKB) sample (N = 322,**1**)  (XLSX 144 kb)
Genes (53): AGBL4, BDNF, CADM1, CADM2, CCDC171, CITED2, CLIP1, EHBP1, ELAVL4, ERBB4, FAM13A, FHIT, FPGT-TNNI3K, FTO, GBE1, GPRC5B, GRID1, GRP, HHIP, HIF1AN, HNF4G, HSD17B12, KCNK3, KCTD15, LINGO2, LMX1B, LRP1B, MC4R, NAV1, NEGR1, NLRC3, NRXN3, OLFM4, PDE3A, PEPD, PPARG, PRKD1, PRKN, PTBP2, RABEP1, RALYL, RARB, RASA2, RPTOR, SEC16B, SLC39A8, STXBP6, TFAP2B, TLR4, TMEM18, UBE2E3, VEGFA, ZC3H4
